Paper: PMC8329514
Gene lists read by software from the paper's tables and supplementary files (Rummagene). Names were converted to human gene symbols, whatever the organism studied; row order is not kept.

Column: main.nxml--Copies_cell
Caption: a mammalian counterpart, thus underscoring the high degree of evolutionary conservation of this system (**Table 1**)  Histone lysine methylation enzymes in budding yeast172SETD2DOT1LSMYD3784JARID1CJMJD2A
Genes (5): SETD2 DOT1L KDM5C KDM4A SMYD3
